Gene lists read by software from the paper's tables and supplementary files (Rummagene). Names were converted to human gene symbols, whatever the organism studied; row order is not kept.

Genes (6): ACTB GAPDH NONO RPL19 RPS18 TUBB
Column: oncotarget-07-66679.nxml--Gene_Symbol
Caption: commonly used reference genes were selected to assess the stability of their expression (Table **2**)  Panel of 7 candidate housekeeping proteinsACTBGAPDHHIST1H2BCNONORPL19RPS18TUBB

Paper: PMC5341829
